Paper: PMC3766629
Gene lists read by software from the paper's tables and supplementary files (Rummagene). Names were converted to human gene symbols, whatever the organism studied; row order is not kept.

Column: v1.xml-Table_1-Gene
Genes (36): HSPG2 VDAC1 GLUL TPM4 LTF IDH3A COL6A3 TPM2 CALD1 OGDH CLU COL6A1 VWA1 HK1 PIGR SERPINH1 HBB UGP2 AMY1B CDC42 C4B ACTN4 VCL SERPINA1 RAP1A COL1A2 LCN1 CTNNA1 HP COL1A1 PGK2 APOA1 NUP62 FN1 SAR1B C3

Column: v1.xml-Table_2-Gene
Genes (21): SERPINA1 CDC42 RDX MUC5B LTF TPM2 VCL C4B PLEC NUP62 COL6A3 CLU ATP2A2 FN1 CAPNS1 C3 RAP1A COL1A1 CALD1 COL6A1 APOA1
